Paper: PMC4363195
Source: Rummagene, which extracts columns of genes from supplementary tables. Genes are given as human symbols even where the study used another organism, and not in the table's order.

Column: 40659_2014_Article_66.pdf-5-Name
Genes (6): CD59, CD80, CD86, HLA-E, ITGB1, THY1
